Paper: PMC10692669
Source: Rummagene, which extracts columns of genes from supplementary tables. Genes are given as human symbols even where the study used another organism, and not in the table's order.

Column: mmc4.xlsx-S3_kinase_enrichment_scores-Unnamed_0
Caption: complex members of 78 complexes with at least 5 protein members across all PDOs (**Table S3**)  Table S3. Protein complexes and kinase enrichment scores, related to Figures 2F and 3C
Genes (103): AKT1, AKT2, AKT3, ATM, ATR, AURKA, AURKB, CAMK2A, CAMK2B, CAMK2G, CAMK4, CDC7, CDK1, CDK2, CDK3, CDK4, CDK5, CDK5R1, CDK6, CDK7, CDK9, CHEK1, CHEK2, CHUK, CSNK1A1, CSNK2A1, CSNK2A2, DYRK1A, DYRK2, EEF2K, EGFR, GSK3A, GSK3B, HIPK2, HRAS, IKBKE, JAK2, LCK, MAP2K1, MAP2K2, MAP3K3, MAP3K7, MAP3K8, MAPK1, MAPK10, MAPK11, MAPK12, MAPK13, MAPK14, MAPK15, MAPK3, MAPK6, MAPK8, MAPK9, MAPKAPK2, MARK1, MARK2, MELK, MTOR, NUAK1, PAK1, PAK2, PBK, PDK1, PDPK1, PIM1, PKM, PLK1, PLK3, PPP1CA, PPP2CA, PPP2CB, PPP3CA, PPP3CB, PPP3CC, PRKAA1, PRKAA2, PRKACA, PRKCA, PRKCB, PRKCD, PRKCE, PRKCI, PRKD1, PRKG1, PTPN11, PTPN7, PTPRA, PTPRJ, RAF1, RET, ROCK1, RPS6KA1, RPS6KA3, RPS6KA5, RPS6KB1, RPS6KB2, SGK1, SRC, STK3, UHMK1, ULK1, VRK1

Column: mmc3.xlsx-S2_coding_mutations_in_inhibito-Gene
Caption: I and class II genes were almost entirely detectable in MSI PDOs (Figure 2A; **Table S2**)  Table S2. Coding mutations in inhibitor targets and gene fusions, related to Figure 2A
Genes (21): BRAF, CSF1R, CSK, FLT3, FLT4, IKBKE, KDR, MAP2K1, MAP2K2, MAP4K4, MAPK3, MTOR, PDGFRB, PIK3C3, PIK3CA, PIK3CD, PIK3CG, PRKDC, PTK2, SRC, TBK1

Column: mmc3.xlsx-S2_gene_fusions-gene1
Caption: I and class II genes were almost entirely detectable in MSI PDOs (Figure 2A; **Table S2**)  Table S2. Coding mutations in inhibitor targets and gene fusions, related to Figure 2A
Genes (61): AK2, AKAP8L, ASAH1, ATOSA, BPTF, CDC42EP1, CDC42SE2, CKAP5, CPT1A, CWC27, CYP24A1, CYTH1, DNAJB4, ENAH, ENOSF1, FADS6, GNAI2, GOLGA3, H3-3B, HAUS6, HAVCR1, HDAC7, HM13, IMMP2L, INSIG2, KAT14, KIF16B, KLHL12, KRT10, LAS1L, MUC1, NCAPD2, NSD3, NUP42, NUP98, PHF2, PLCB3, POLR2J3, PPARA, PRR5, PRUNE1, RAPGEF2, RASSF3, RCOR1, RERE, RRBP1, SFT2D2, SNTB1, SPNS2, TBC1D30, TESK2, TET3, TFB2M, TM2D3, TMEM63B, TTC9B, UBC, UPK3B, UPK3BL2, ZDHHC2, ZNF800

Column: mmc3.xlsx-S2_gene_fusions-gene2
Caption: I and class II genes were almost entirely detectable in MSI PDOs (Figure 2A; **Table S2**)  Table S2. Coding mutations in inhibitor targets and gene fusions, related to Figure 2A
Genes (53): AFDN, AKAP8, ARHGAP8, ASAH1, ASH2L, ATF7IP2, BPTF, C1orf56, CAMK2B, CDC42EP1, CKAP5, CNST, CTH, ELOVL6, ENAH, ENOSF1, FADS6, GALK1, GPR161, GTPBP8, GUCY2D, HAVCR1, HECTD4, KRT10, MACROD2, MON2, MUC1, NT5DC2, NUP42, PHF2, PIWIL2, PLCB3, PLIN2, PMM2, PRR5-ARHGAP8, PTP4A2, RABIF, RAPGEF6, RASA4B, RASGRF1, RERE, SCARB1, SEC23B, SLC24A3, TBC1D22A, TESK2, TGM2, TIMCC, TM2D1, TMEM184A, TRAF3, WDR45B, XKR9
